Gene lists read by software from the paper's tables and supplementary files (Rummagene). Names were converted to human gene symbols, whatever the organism studied; row order is not kept.

Genes (20): RHOBTB1 SMAD4 SMAD6 SMAD7 TMEM158 CGGBP1 GCG MIB1 SLC22A16 PPM1M UBA7 NPM1 FGL2 PROK2 BMPR1A SLC6A2 LAT RGMB SP5 MBLAC2
Column: 12015_2022_10442_MOESM1_ESM.docx-0-Gene
Caption: or LRIG3 also show significant dependence on genes enriched in BMP signaling pathways (Tables **S1**)  Supplementary file1 (DOCX 34.1 KB)

Genes (20): BCL2L15 MOV10 SYPL2 CYB561D1 UBL4B SPAG17 GPSM2 HAO2 DNAI3 TBX15 EVI5 C1orf52 INKA2 TENT5C MAGI3 CD101 AMPD1 SORT1 C1orf162 PTGFRN
Column: 12015_2022_10442_MOESM1_ESM.docx-1-Gene
Caption: or LRIG3 also show significant dependence on genes enriched in BMP signaling pathways (Tables **S1**)  Supplementary file1 (DOCX 34.1 KB)

Genes (19): FAM186A MIB1 SMAD4 OS9 LACRT IPO8 HOXC11 BAMBI R3HDM2 SMAD7 GRIP1 MAP3K12 SLC16A7 RAPGEF2 RGMB ESYT1 BMPR1A PHLDA1 STAC3
Column: 12015_2022_10442_MOESM1_ESM.docx-2-Gene
Caption: or LRIG3 also show significant dependence on genes enriched in BMP signaling pathways (Tables **S1**)  Supplementary file1 (DOCX 34.1 KB)

Paper: PMC9823064
